Paper: PMC12689683
Source: Rummagene, which extracts columns of genes from supplementary tables. Genes are given as human symbols even where the study used another organism, and not in the table's order.

Column: 439_2025_2782_MOESM1_ESM.xlsx-MORL-2-Gene
Genes (11): DIAPH1, EYA4, CACNA1D, TECTA, MET, PTPRQ, ADCY1, TJP2, MYO15A, USH2A, ATP6V1B1

Column: 439_2025_2782_MOESM1_ESM.xlsx-MORL-3-Gene
Genes (17): DIAPH3, GRXCR2, CDC14A, ESPN, PDZD7, MYO6, PTPRQ, TBL1X, SLC52A3, KMT2D, MT-CO1, AEBP1, CDH23, ADGRV1, LRP2, USH2A, DMXL2

Column: 439_2025_2782_MOESM1_ESM.xlsx-MORL-4-Gene
Genes (15): COL2A1, OTOF, ATP6V1B1, LRP2, DIAPH1, DMXL2, FDXR, MPZL2, MT-ND1, ELMOD3, USH2A, ALMS1, DIABLO, CHD7, FGFR3

Column: 439_2025_2782_MOESM1_ESM.xlsx-MORL-5-Gene
Genes (6): FOXI1, OTOGL, OTOF, CLDN14, LOXHD1, OTOG

Column: 439_2025_2782_MOESM1_ESM.xlsx-MORL-6-Gene
Genes (12): GJB3, MT-ND1, TSPEAR, COCH, ESPN, OTOG, SLC26A5, COL11A1, MYO15A, CDH23, KCNQ4, ALMS1

Column: 439_2025_2782_MOESM1_ESM.xlsx-MORL-7-Gene
Genes (5): ALMS1, USH2A, TJP2, COCH, GJB2
